Paper: PMC8139085
Gene lists read by software from the paper's tables and supplementary files (Rummagene). Names were converted to human gene symbols, whatever the organism studied; row order is not kept.

Column: 12935_2021_1965_MOESM5_ESM.xlsx-Figure5_DEG_LP1_552-Unnamed_0
Caption: To verify LPCAT1 expression in EC, immunohistochemistry (IHC) was performed in EC tissue from 2**5**  Additional file 5: Table S3. Differentially expressed genes selected based on the median expression of LPCAT1
Genes (345): SCGB1D4, DUSP9, GSTA3, SFRP4, ZFHX4, H4C12, HOXB6, B4GALNT2, CXCL17, CDHR4, EPPIN, GJB1, HFM1, CXCL14, DNAAF6, GPX2, CROCC2, ADAMTS6, GLYATL2, SOX2, FOXB1, DNAJC6, GLDC, DLEC1, FAM81B, DMBX1, STMND1, CD68, ACSL5, MROH9, GPR158, IGSF1, TNFAIP6, EIF3CL, HBA1, TDRD5, VGF, MUC13, SCGB2A2, MUC6, HOXC10, TTLL10, TUBA3D, SLC44A4, MUC5B, MAGEA4, MAL, HOXD13, FADS6, ESR1, APOD, UPK1B, AKAP14, DDT, FAM216B, EN2, PGR, CST1, LOC102723475, CATSPERD, RGS7BP, C4BPB, MMP26, COL9A3, OPRK1, KLK11, DMRTC2, SDR16C5, TFF3, LMO1, LRRC46, ACY3, RUMY2, BPIFB2, ERICH3, PTGDS, ADGB, NKX2-8, CAPS, KIF19, CREB3L1, IGF2, GRIA2, CALB2, L1CAM, VWA3B, CFAP74, C1QL1, ZIC5, RRAD, DEFA5, HSPE1-MOB4, CALML3, HOXA4, TPPP3, ANKUB1, DMBT1, ANKRD66, MUCL1, KCNC3, FMN2, NXF3, RASGRF1, LRRC26, KLK12, SERPINA6, DGCR6, ARX, RBM11, ANKRD34B, CPNE4, CDC20B, SLC7A10, LRRC18, HOXB5, ANKFN1, MLPH, CLIC6, KCNQ2, NPAS3, DNAI1, ADAMTS19, CFAP77, CLXN, PKIA, CALN1, SLC47A1, TMEM35B, TMEM101, SMIM31, MYMX, RPL39, MAP3K19, DNAH9, KLK2, KIAA2012, TMEM114, KLRG2, CEACAM21, CLDN16, TBC1D3L, TUBA3E, LMO3, PCDH19, ERLN, CPM, EDN3, IGF2BP2, CCDC60, SCGB1A1, DTHD1, GALNT14, NDP, SP8, CFAP144, UCHL1, EYA2, CST4, SLITRK2, TUBB3, CBS, TNNT1, GCGR, CCDC170, NTS, RPL36A-HNRNPH2, SPINK4, FOXD3, TEKT1, CLDN6, MUC7, NACA2, EEF1A2, SPDEF, PLEKHS1, LMNTD1, CNGA4, ELOVL3, OMG, MAJIN, EPS8L3, SEMA3E, NPIPB12, CHRM3, RUMY1, PLGLB2, AARD, KNCN, CAPN6, TTC29, ITPRID1, HOXA2, USH1G, PZP, ALPG, KLK4, IL20RA, FGF11, SCG3, TVP23C-CDRT4, RNF128, DACT2, TUBA4B, KIF1A, SLC6A15, SLC25A35, FUT6, DKK4, C4BPA, KLK14, HTR3E, XG, GABRP, HEY2, SCGB2A1, CIMIP2B, WFDC6, SERPINA11, WDR38, EPHB1, POU3F3, SERPINA4, SHISAL2B, LRRC10B, LEMD1, KCNK2, TEKT4, VWA5B2, CTAGE8, GPRIN2, ASB12, CALCA, VWA3A, CRABP1, CST2, SLC23A1, CAPSL, SLC46A2, SLC6A2, SHOX2, OVGP1, FAIM2, CACNA1S, APOBEC4, ECM1, ULBP1, GFAP, GP2, LRRC74B, ELAPOR1, NPIPB13, ESPNL, SCGB1D2, FABP7, HOXB1, IHH, LDLRAD1, LRRC71, MKRN3, NTNG1, MAP1LC3C, SPATA18, ROPN1L, EEF1G, AQP7, PNPLA5, BOLA2-SMG1P6, CCL21, HOXA7, OR2B6, CIBAR2, ADAMTS8, PWP2, MS4A8, LBP, NTF4, BMPR1B, DPEP1, DNAH12, SNTN, SHH, NXNL2, SHISA6, DNAAF1, NKX2-1, TOGARAM2, SYT13, HPGD, MSX1, CHRM2, HNF1A, CA6, TMED7-TICAM2, PLA2G10, SRD5A2, TRHDE, GAS2L2, GATA4, SHISA8, SLC5A1, CALCB, NPIPB11, LAMP5, CFAP65, UBE2L5, GREM2, FGF12, IL5RA, MORN5, PIGR, PKHD1L1, C6, PNOC, EFCAB12, SERPIND1, DNAI2, SIK1, ALPP, DYNLT4, FOXA2, DLL3, PLPPR3, GMNC, CCDC17, TMEM212, PLEKHG7, ENPP3, OBP2B, RIIAD1, B3GALT5, SAXO4, STOML3, BARX1, DRC5, DRC7, SCGB3A1, CSF3, FAM177B, CFAP161, CIDEB, GLP1R, NPIPB5, MMP10, FGF20, AQP5
